Source: Rummagene, which extracts columns of genes from supplementary tables. Genes are given as human symbols even where the study used another organism, and not in the table's order.

Genes (5): BCL2, IL6, PTGS2, TNF, TP53
Column: v1.xml-Table_1-Stem

Paper: PMC13501640
